Paper: PMC11643984
Gene lists read by software from the paper's tables and supplementary files (Rummagene). Names were converted to human gene symbols, whatever the organism studied; row order is not kept.

Column: molecules-29-05525.nxml-Table_1-Expression_of_Cytokine_Receptors_by_Neurons
Genes (14): ACVR1, ACVR1B, ACVR2A, ACVR2B, CSF1R, FGFR1, FGFR2, FGFR3, FGFR4, GFRAL, IGF1R, IGF2R, INSR, RET
